Paper: PMC9684635
Gene lists read by software from the paper's tables and supplementary files (Rummagene). Names were converted to human gene symbols, whatever the organism studied; row order is not kept.

Column: fmed-09-1029425.nxml--Unnamed_0; fmed-09-1029425.nxml--Unnamed_3
Caption: and vitreous mass of cytokines had no correlation with CMT or size of CNV (**Table 5**)  Correlations between aqueous humor concentration / vitreous mass of cytokines and CMT/size of CNV in the mCNV groupVEGFPIL-6IL-8IL-10IP-10MCP-1
Genes (6): CCL2, CXCL10, IL10, IL6, OCA2, VEGFA
